Gene lists read by software from the paper's tables and supplementary files (Rummagene). Names were converted to human gene symbols, whatever the organism studied; row order is not kept.

Genes (459): AANAT, ACADM, ACAN, ACER3, ACKR5, ACOT1, ACOT13, ACSL5, ACTL6B, ACTL8, ACY3, AK2, AK9, AKAP11, AKAP3, AKAP6, AKR1B1, AKR1C4, ALDH3A1, AMY1A, AMZ1, ANKRD34B, AP3M2, APLF, ARHGAP36, ARRB2, ASB12, ASB7, ASB9, ATF7IP, ATG4C, ATG7, ATIC, ATP5PF, ATP8A2, ATXN3, AUNIP, B4GALT3, BABAM2, BCKDHA, BCL11A, BDP1, BECN1, BHLHE22, BORCS8, BRF2, BRME1, BSX, C1GALT1C1, C22orf31, C7, C7orf25, CA5B, CAAP1, CACNG3, CALB2, CAMK2N2, CAMTA1, CASP12, CATSPER3, CC2D1A, CC2D2B, CCK, CCZ1, CCZ1B, CD164, CDC40, CDC42, CDH23, CDHR1, CDK5, CDK9, CENPI, CGB7, CHST8, CIAO2B, CIB1, CLBA1, CLDND1, CNOT6L, CNTNAP5, COL16A1, COPG2, COX14, COX7A1, CRIP3, CRTC1, CS, CXCL14, CXCR4, CXXC1, CYB5R5, CYP21A2, CYSTM1, DCN, DCT, DDX28, DEFB107A, DEFB135, DEPDC5, DEXI, DIAPH3, DMAC2L, DMRTA2, DNAJB8, DPRX, DUSP29, EEF1AKMT1, EFCAB6, EFCAB7, EFHB, EFNA3, EGR3, EI24, EIF2D, EMX1, ENTPD2, EPG5, ERCC6L, ERVMER34-1, EXO5, EXOC1, F2RL1, FAAP20, FAM13A, FAM153A, FAM162A, FAM162B, FAM174B, FAM216A, FAM217A, FAM241A, FCN3, FCRL2, FGFBP2, FGFBP3, FHIP1A, FMO1, FOCAD, FOXH1, FZR1, GABBR2, GAGE12J, GANAB, GCGR, GCNT2, GJA1, GJA3, GLB1L, GLIPR1L1, GLYAT, GNAT1, GNB1, GOLGA2, GOLM2, GP1BB, GPR156, GPRC5D, GREB1, GREM1, GSTZ1, GTPBP1, GTPBP10, H2AC13, H2AC15, HAPSTR1, HBB, HLA-DMA, HLA-DOA, HMGXB3, HNRNPM, HPCAL1, HS3ST3A1, IBSP, IFITM3, IGDCC3, IGFALS, IGFBP5, ITIH4, KCMF1, KCNK4, KCTD12, KCTD2, KDSR, KIF26B, KIF2B, KLF3, KLHL2, KLHL31, KLK15, KLRC4, KNCN, KRT16, KRT72, KRTAP4-12, KYNU, L2HGDH, LACC1, LAPTM5, LARGE1, LGALS8, LHFPL7, LINGO2, LIPE, LIPJ, LMX1B, LRRC3B, LRRC43, LRRC7, LSM1, LTBP2, LVRN, LYLDT1, LYPLA2, MAB21L1, MAFB, MAGOH, MAP3K7, MAPKBP1, MBOAT2, MGAT5B, MICU3, MIDEAS, MIF, MINDY3, MLH3, MMACHC, MOB1A, MPL, MRFAP1, MSH4, MTA2, MTMR9, MVK, MYH2, MYOZ3, NACA, NBPF1, NBPF11, NCAPG2, NDEL1, NDST3, NDUFB4, NDUFS6, NEGR1, NHP2, NKX3-1, NOD1, NOG, NOSTRIN, NPR3, NPSR1, NR1D1, NR1I3, NRG2, NSMCE1, NTN4, NYAP2, OLFM3, OPRM1, OR1E2, OR3A3, OR51B5, OR51I1, OR52M1, OR52N4, OR5J2, OR7C1, OVOL1, OVOL3, OXSM, OXSR1, P2RX2, PARD6A, PCDHGC5, PDIA4, PDS5B, PECAM1, PEF1, PGAM2, PI3, PIGC, PIK3R4, PITPNM1, PITX1, PKIA, PLEKHA5, PLSCR3, PNLIPRP2, PNRC1, POFUT1, POGLUT2, PPP1R42, PPY, PROK2, PROSER2, PRSS3, PSMB11, PSORS1C1, PTCD1, PTCHD3, PTGES, PTGES2, PTH2, PTPDC1, PTRH1, PUM2, PYDC1, QRICH2, RAB1A, RAB43, RABGGTA, RANBP6, RANBP9, RAP1A, RAVER1, RBAK-RBAKDN, RBBP6, RBM34, RBMY1B, RCBTB2, RCOR3, REPS1, RFPL2, RFPL4A, RGS1, RIBC1, RIMS4, RMC1, RPL26L1, RPL39, RPP40, RPS6, RRP15, RSBN1, RXRB, SAFB2, SAMSN1, SCARB2, SCCPDH, SCFD1, SCGN, SEMA6B, SEPTIN10, SERPINA5, SERPINB12, SEZ6L2, SHH, SIX5, SLC24A4, SLC25A20, SLC26A3, SLC35A3, SLC37A3, SLC46A1, SLC47A2, SLC4A4, SLCO2A1, SLCO2B1, SLMAP, SMPD4, SNAI2, SNAPIN, SNCG, SNUPN, SNX10, SNX11, SNX7, SOCS5, SORCS3, SOX30, SPATA25, SPATA2L, SPDYE6, SPINDOC, SRPK1, SRPX2, SS18, SSNA1, SSX2, ST6GALNAC4, STARD13, STAT6, STAU1, STEAP1, STOM, STRA8, SUMO1, SWAP70, SYPL2, SYT6, TBC1D10B, TBC1D13, TBC1D4, TBC1D8B, TBL1X, TBX2, TCEAL2, TENT5D, TEX13A, TGOLN2, TLN1, TMCO2, TMEM131, TMEM18, TMEM225, TMEM82, TMEM87A, TNFRSF10A, TNKS, TNS4, TPTE2, TRAPPC3L, TRIAP1, TRIM42, TRIM64, TRIM71, TRIM8, TRPM2, TSBP1, TSPAN31, TSPAN6, TSPY1, TSTD3P, TTC39C, TTC7A, TTYH3, TUBA3D, TUBA3E, TXLNB, UBA6, UBR4, UGT1A10, UQCRB, USP24, USP6NL, UTP4, VASH2, VAV2, VPS16, VPS18, WTIP, XCL2, YIF1A, ZBTB45, ZDHHC13, ZDHHC2, ZFP92, ZMYM6, ZNF202, ZNF213, ZNF282, ZNF558, ZNF594, ZNF710, ZNF860, ZNF93, ZSWIM2, ZZEF1
Column: elife-50034-supp3.xlsx-Sheet1-Supplementary_file_3_List_of_sgRNAs_used_in_the_secondary_CRISPR_library; elife-50034-supp4.xlsx-counts-Supplementary_file_4_Summary_of_next_generation_sequencing_reads_in_the_secondary_screen
Caption: sequences from two published CRISPR/Cas9 screens (Joung et al., 2017; Wang et al., 2015) (**Supplementary file 3**)  List of sgRNAs used in the secondary CRISPR library

Genes (659): AKTIP, ALG13, AMFR, ANAPC1, ANAPC10, ANAPC11, ANAPC13, ANAPC2, ANAPC4, ANAPC5, ANAPC7, ANKIB1, ARIH1, ARIH2, ART1, ASB1, ASB10, ASB11, ASB12, ASB13, ASB14, ASB15, ASB16, ASB17, ASB18, ASB2, ASB3, ASB4, ASB5, ASB6, ASB7, ASB8, ASB9, ASPSCR1, ATE1, ATG7, ATRX, ATXN3, AUP1, BABAM2, BAP1, BARD1, BAZ1A, BAZ1B, BIRC2, BIRC3, BIRC6, BIRC7, BMI1, BNIP3L, BRAP, BRCA1, BRCC3, BTBD1, BTRC, CACYBP, CALCOCO2, CALR, CAND1, CAND2, CBL, CBLB, CBLC, CBLL1, CBX4, CBX8, CCDC50, CCNF, CDC16, CDC20, CDC23, CDC26, CDC34, CDCA3, CGRRF1, CHD6, CHFR, CISH, CLTC, CNOT4, COP1, COPS5, COPS6, CTNNB1, CUEDC2, CUL1, CUL2, CUL3, CUL4A, CUL4B, CUL5, CUL7, CUL9, CYLD, DCAF1, DCAF15, DCST1, DCUN1D2, DDA1, DDB1, DDB2, DET1, DNAJB2, DPF1, DPF2, DTL, DTX1, DTX2, DTX3L, DTX4, DVL2, DZIP3, E4F1, EDEM1, EIF3F, EIF3H, ELOC, ENC1, EPN1, EPN2, FADS1, FAF1, FAM110A, FANCL, FBH1, FBXL12, FBXL13, FBXL14, FBXL15, FBXL16, FBXL17, FBXL2, FBXL20, FBXL3, FBXL4, FBXL5, FBXL6, FBXL7, FBXL8, FBXO10, FBXO11, FBXO15, FBXO16, FBXO17, FBXO2, FBXO21, FBXO22, FBXO24, FBXO25, FBXO27, FBXO28, FBXO3, FBXO30, FBXO31, FBXO32, FBXO33, FBXO34, FBXO36, FBXO38, FBXO4, FBXO40, FBXO41, FBXO42, FBXO43, FBXO44, FBXO45, FBXO46, FBXO5, FBXO6, FBXO7, FBXO8, FBXO9, FBXW11, FBXW2, FBXW4, FBXW5, FBXW7, FBXW8, FEM1A, FEM1B, FRK, FUNDC1, FYCO1, FZR1, G2E3, GAN, GCLC, GGA1, HACE1, HDAC6, HECTD1, HECTD2, HECTD3, HECW1, HECW2, HERC1, HERC2, HERC3, HERC4, HERC6, HIPK2, HLTF, HUWE1, IKBKG, IRF9, ITCH, JOSD1, JOSD2, KCMF1, KDM2A, KDM2B, KLHL12, KLHL13, KLHL20, KLHL36, KLHL9, KMT2C, LMO7, LNX1, LNX2, LONRF1, LONRF3, LRRC41, LRSAM1, MAFK, MALT1, MAN1B1, MAP3K1, MAPK15, MARCHF1, MARCHF11, MARCHF2, MARCHF4, MARCHF5, MARCHF6, MARCHF7, MARCHF8, MDM2, MDM4, MED8, MEX3C, MGRN1, MIB1, MIB2, MID1, MID2, MKRN1, MKRN3, MNAT1, MOCS3, MPI, MPND, MRPL49, MTAP, MTBP, MUL1, MYLIP, MYSM1, N4BP1, NAE1, NBR1, NEDD4, NEDD4L, NEDD8, NEURL2, NFX1, NHLRC1, NOSIP, NSD3, NSFL1C, NSMCE2, OPTN, OTUB1, OTUB2, OTUD1, OTUD3, OTUD4, OTUD5, OTUD6A, OTUD6B, OTUD7A, OTUD7B, OTULIN, OTULINL, PAK6, PAN2, PARP11, PCGF2, PCGF3, PCGF6, PDZRN3, PDZRN4, PEDS1, PEX10, PEX12, PHF7, PHRF1, PIAS1, PIAS2, PIAS3, PIAS4, PJA1, PJA2, PML, PPIL2, PRKN, PRPF19, PRPF8, PSMA1, PSMA2, PSMA3, PSMA4, PSMA5, PSMA6, PSMA7, PSMA8, PSMB1, PSMB10, PSMB11, PSMB2, PSMB3, PSMB4, PSMB5, PSMB6, PSMB7, PSMB8, PSMB9, PSMD14, PSMD4, PSMD7, RAB40B, RAB40C, RABGEF1, RAD18, RAD23A, RAD23B, RAF1, RAG1, RANBP2, RAPSN, RBBP6, RBCK1, RBX1, RC3H2, RCHY1, RFFL, RING1, RIOK3, RIT1, RLIM, RNF10, RNF103, RNF11, RNF111, RNF114, RNF115, RNF121, RNF122, RNF123, RNF125, RNF126, RNF128, RNF13, RNF130, RNF133, RNF135, RNF138, RNF139, RNF14, RNF141, RNF144A, RNF144B, RNF145, RNF146, RNF149, RNF150, RNF152, RNF166, RNF167, RNF170, RNF181, RNF182, RNF183, RNF185, RNF186, RNF19A, RNF19B, RNF2, RNF20, RNF216, RNF217, RNF220, RNF24, RNF25, RNF26, RNF32, RNF34, RNF38, RNF39, RNF4, RNF40, RNF41, RNF44, RNF5, RNF6, RNF7, RNF8, RSPRY1, SAE1, SENP1, SENP2, SENP3, SENP5, SENP6, SENP7, SENP8, SH3RF1, SH3RF2, SHARPIN, SHH, SHPRH, SIAH2, SIAH3, SKP2, SMURF1, SOCS1, SOCS2, SOCS3, SOCS4, SOCS5, SOCS6, SOCS7, SPOP, SPOPL, SPSB1, SPSB2, SPSB3, SPSB4, STAMBP, STAMBPL1, STBD1, STUB1, SUGT1, SUMO1, SUMO3, SYVN1, TAF1D, TATDN1, TAX1BP1, TBC1D1, TBC1D25, TBC1D5, TBL1X, TBL1XR1, TNFAIP3, TNIP1, TNIP2, TNIP3, TOLLIP, TOPORS, TPT1, TRAF2, TRAF3, TRAF4, TRAF5, TRAF6, TRAF7, TRAIP, TRIM10, TRIM11, TRIM13, TRIM17, TRIM2, TRIM21, TRIM23, TRIM24, TRIM25, TRIM26, TRIM27, TRIM28, TRIM3, TRIM32, TRIM33, TRIM35, TRIM36, TRIM38, TRIM39, TRIM41, TRIM42, TRIM45, TRIM46, TRIM52, TRIM54, TRIM55, TRIM56, TRIM6, TRIM62, TRIM63, TRIM68, TRIM7, TRIM8, TRIM9, TRIP12, TSG101, TTC3, UBA1, UBA2, UBA3, UBA5, UBA6, UBA7, UBAC1, UBAP1, UBAP2, UBD, UBE2A, UBE2B, UBE2C, UBE2D1, UBE2D2, UBE2D3, UBE2D4, UBE2E1, UBE2E2, UBE2E3, UBE2F, UBE2G1, UBE2G2, UBE2H, UBE2I, UBE2J1, UBE2J2, UBE2K, UBE2L3, UBE2L6, UBE2M, UBE2N, UBE2NL, UBE2O, UBE2Q1, UBE2Q2, UBE2QL1, UBE2R2, UBE2S, UBE2T, UBE2U, UBE2V1, UBE2V2, UBE2W, UBE2Z, UBE3A, UBE3B, UBE3C, UBE4A, UBE4B, UBFD1, UBL5, UBL7, UBOX5, UBR1, UBR2, UBR3, UBR4, UBR5, UBR7, UBXN1, UBXN4, UBXN6, UBXN7, UBXN8, UCHL1, UCHL3, UCHL5, UEVLD, UFC1, UFD1, UFM1, UFSP1, UFSP2, UHRF1, UHRF2, UNK, URM1, USP1, USP10, USP11, USP12, USP13, USP14, USP15, USP16, USP17L5, USP18, USP19, USP2, USP20, USP21, USP22, USP24, USP25, USP26, USP27X, USP28, USP29, USP3, USP30, USP31, USP32, USP33, USP34, USP35, USP36, USP37, USP38, USP39, USP4, USP40, USP42, USP43, USP44, USP45, USP46, USP47, USP48, USP49, USP5, USP50, USP51, USP53, USP54, USP7, USP8, USP9X, USP9Y, USPL1, VCPIP1, VHL, VPS8, WDR5B, WSB1, WSB2, WWP1, WWP2, XIAP, YOD1, ZC3HC1, ZFAND3, ZFAND6, ZFPL1, ZFYVE19, ZMYND11, ZNRF1, ZNRF2, ZNRF3, ZNRF4, ZRANB1, ZSWIM2, ZYG11A, ZYG11B
Column: elife-50034-supp6.xlsx-summary-Supplementary_file_6_List_of_sgRNAs_used_in_the_ubiquitination_CRISPR_library; elife-50034-supp7.xlsx-Ub-Supplementary_file_7_Summary_of_next_generation_sequencing_reads_in_the_ubiquitination_screen; elife-50034-supp8.xlsx-Ub_screen-Supplementary_file_8_MAGeCK_of_results_from_the_ubiquitination_screen
Caption: all major E1, E2, E3 and deubiquitinating enzymes, as well as other ubiquitination-related proteins (**Supplementary file 6**)  List of sgRNAs used in the ubiquitination CRISPR library

Genes (425): AANAT, ACADM, ACAN, ACER3, ACKR5, ACOT1, ACOT13, ACSL5, ACTL6B, ACTL8, ACY3, AK2, AK9, AKAP11, AKAP3, AKAP6, AKR1B1, AKR1C4, ALDH3A1, AMY1A, AMZ1, ANKRD34B, AP3M2, APLF, ARHGAP36, ARRB2, ASB12, ASB7, ASB9, ATF7IP, ATG4C, ATG7, ATIC, ATP5PF, ATP8A2, ATXN3, AUNIP, B4GALT3, BABAM2, BCKDHA, BCL11A, BDP1, BECN1, BHLHE22, BORCS8, BRF2, BRME1, BSX, C1GALT1C1, C22orf31, C7, C7orf25, CA5B, CAAP1, CACNG3, CAMK2N2, CAMTA1, CASP12, CATSPER3, CC2D1A, CC2D2B, CCK, CCZ1B, CD164, CDC40, CDC42, CDH23, CDHR1, CDK5, CDK9, CENPI, CGB7, CHST8, CIAO2B, CIB1, CLBA1, CLDND1, CNOT6L, CNTNAP5, COPG2, COX14, COX7A1, CRIP3, CRTC1, CS, CXCL14, CXXC1, CYB5R5, CYP21A2, CYSTM1, DCN, DCT, DDX28, DEFB135, DEXI, DIAPH3, DMAC2L, DMRTA2, DNAJB8, DPRX, DUSP29, EEF1AKMT1, EFCAB6, EFCAB7, EFHB, EFNA3, EIF2D, EMX1, ENTPD2, EPG5, ERCC6L, ERVMER34-1, EXO5, EXOC1, F2RL1, FAAP20, FAM13A, FAM153A, FAM162A, FAM162B, FAM174B, FAM216A, FAM217A, FAM241A, FCN3, FCRL2, FGFBP2, FGFBP3, FHIP1A, FMO1, FOCAD, FOXH1, FZR1, GABBR2, GAGE12J, GANAB, GCGR, GCNT2, GJA1, GLB1L, GLIPR1L1, GLYAT, GNAT1, GNB1, GOLGA2, GOLM2, GP1BB, GPR156, GPRC5D, GREM1, GSTZ1, GTPBP1, GTPBP10, H2AC13, H2AC15, HBB, HLA-DMA, HLA-DOA, HMGXB3, HNRNPM, HPCAL1, IBSP, IFITM3, IGDCC3, IGFALS, IGFBP5, ITIH4, KCMF1, KCNK4, KCTD12, KCTD2, KDSR, KIF26B, KIF2B, KLF3, KLHL2, KLHL31, KLK15, KLRC4, KNCN, KRT16, KRT72, KYNU, L2HGDH, LACC1, LARGE1, LGALS8, LHFPL7, LINGO2, LIPE, LIPJ, LMX1B, LRRC3B, LRRC43, LRRC7, LSM1, LTBP2, LYLDT1, LYPLA2, MAB21L1, MAFB, MAGOH, MAPKBP1, MBOAT2, MGAT5B, MICU3, MIDEAS, MIF, MINDY3, MLH3, MOB1A, MPL, MRFAP1, MSH4, MTA2, MTMR9, MVK, MYH2, MYOZ3, NACA, NBPF1, NBPF11, NDST3, NDUFB4, NDUFS6, NEGR1, NHP2, NKX3-1, NOD1, NOSTRIN, NPR3, NPSR1, NR1D1, NR1I3, NRG2, NSMCE1, NTN4, NYAP2, OLFM3, OPRM1, OR1E2, OR3A3, OR51B5, OR51I1, OR52M1, OR52N4, OR5J2, OR7C1, OVOL1, OVOL3, OXSM, OXSR1, P2RX2, PARD6A, PCDHGC5, PDIA4, PDS5B, PECAM1, PEF1, PGAM2, PIGC, PIK3R4, PITPNM1, PITX1, PKIA, PLEKHA5, PLSCR3, PNLIPRP2, PNRC1, POGLUT2, PPP1R42, PPY, PROK2, PROSER2, PRSS3, PSMB11, PSORS1C1, PTCD1, PTCHD3, PTGES, PTGES2, PTPDC1, PTRH1, PUM2, PYDC1, QRICH2, RAB1A, RAB43, RABGGTA, RANBP6, RANBP9, RAP1A, RAVER1, RBAK-RBAKDN, RBBP6, RBM34, RBMY1B, RCBTB2, RCOR3, REPS1, RFPL2, RFPL4A, RGS1, RIBC1, RIMS4, RMC1, RPL26L1, RPL39, RPP40, RPS6, RRP15, RSBN1, RXRB, SAFB2, SAMSN1, SCARB2, SCCPDH, SCFD1, SCGN, SEMA6B, SERPINA5, SERPINB12, SEZ6L2, SIX5, SLC24A4, SLC25A20, SLC26A3, SLC35A3, SLC37A3, SLC46A1, SLC47A2, SLC4A4, SLCO2A1, SLCO2B1, SLMAP, SMPD4, SNAI2, SNAPIN, SNCG, SNUPN, SNX10, SNX7, SOCS5, SORCS3, SOX30, SPATA25, SPATA2L, SPDYE6, SPINDOC, SRPK1, SS18, SSNA1, SSX2, STAT6, STAU1, STEAP1, STOM, STRA8, SWAP70, SYPL2, SYT6, TBC1D10B, TBC1D13, TBC1D4, TBC1D8B, TBL1X, TBX2, TCEAL2, TENT5D, TEX13A, TGOLN2, TLN1, TMCO2, TMEM131, TMEM18, TMEM225, TMEM82, TMEM87A, TNFRSF10A, TNKS, TNS4, TPTE2, TRAPPC3L, TRIAP1, TRIM42, TRIM64, TRIM71, TRIM8, TRPM2, TSBP1, TSPAN31, TSPAN6, TSPY1, TSTD3P, TTC39C, TTYH3, TXLNB, UBA6, UBR4, UGT1A10, UQCRB, USP24, USP6NL, UTP4, VASH2, VAV2, VPS16, VPS18, WTIP, XCL2, YIF1A, ZBTB45, ZDHHC13, ZDHHC2, ZFP92, ZNF202, ZNF213, ZNF282, ZNF558, ZNF594, ZNF710, ZNF860, ZNF93, ZSWIM2, ZZEF1
Column: elife-50034-supp5.xlsx-secondary_screen-Supplementary_file_5_MAGeCK_of_results_from_the_secondary_screen
Caption: sgRNA sequences from two published CRISPR/Cas9 screens (Joung et al., 2017; Wang et al., 201**5**)  MAGeCK of results from the secondary screen

Paper: PMC6863627
